Source: Rummagene, which extracts columns of genes from supplementary tables. Genes are given as human symbols even where the study used another organism, and not in the table's order.

Genes (41): A2M, ALDH1A1, AOC3, APCS, APOA1, APOA4, APOB, APOE, BGN, C3, C4B, CFB, COL14A1, COL1A1, COL1A2, COL3A1, COL6A1, COL6A2, COL6A3, CP, DCN, EMILIN1, FABP4, FGA, FGB, FGG, GPD1, HRG, ITIH1, ITIH4, LAMB2, LUM, MYH11, OGN, PLIN1, PLIN4, PRELP, SERPINA1, SERPINA3, TF, TNXB
Column: 13578_2024_1336_MOESM2_ESM.xlsx-Heathy_section-T_Gene_name

Genes (376): AARS1, ACBD3, ACIN1, ACLY, ACO2, ADAR, ADPRS, ADRM1, AHCY, AIFM1, AIP, AK2, AKR1A1, ALDOA, ALYREF, ANXA7, APEX1, API5, APMAP, ARCN1, ARF4, ARHGAP1, ATIC, ATP1A1, ATP5PO, ATP6V1A, ATP6V1B2, BCAP31, C1QBP, CAD, CALR, CALU, CAND1, CANX, CAPG, CAPN1, CAPZA1, CAPZB, CBX3, CCAR2, CCT2, CCT3, CCT4, CCT5, CCT6A, CCT7, CCT8, CDC37, CDH1, CFL1, CHCHD3, CHTOP, CKAP4, CLIC1, CNDP2, CNOT12, COL12A1, COPA, COPG1, CORO1B, CPNE3, CRIP2, CSE1L, CTBP1, CTNNA1, CTNNB1, CTNND1, CYRIB, DARS1, DBNL, DDOST, DDX1, DDX17, DDX42, DDX5, DECR1, DEK, DHX15, DHX9, DKC1, DNAJB1, DPP3, DSG2, DSP, DYNC1H1, DYNC1I2, DYNC1LI2, ECHS1, EEF1D, EEF1G, EEF2, EIF2S1, EIF2S2, EIF3A, EIF3G, EIF3I, EIF3J, EIF4A1, EIF4B, EIF4G1, EIF4H, EIF5A, EIF6, ELAVL1, EMD, EPPK1, EPRS1, ERGIC1, ERH, ERP29, ERP44, EZR, FAM120A, FARSA, FASN, FBP1, FEN1, FH, FKBP3, FKBP4, FLNB, FUBP1, FUS, G3BP1, G3BP2, G6PD, GAA, GAPDH, GDI2, GFPT1, GMPS, GOT2, GTF2I, H1-5, HDGF, HEBP1, HK1, HMGA1, HMGB2, HNRNPA2B1, HNRNPAB, HNRNPC, HNRNPF, HNRNPH1, HNRNPK, HNRNPM, HNRNPR, HNRNPU, HNRNPUL1, HNRNPUL2, HSD17B10, HSD17B4, HSP90AA1, HSP90AB1, HSP90B1, HSPA4, HSPA5, HSPA8, HSPA9, HSPD1, HSPE1, HSPH1, HUWE1, HYOU1, IARS1, IDH2, ILF2, ILF3, IMMT, IMPDH2, KARS1, KHSRP, KIF5B, KPNB1, KTN1, LDHA, LMAN1, LMNB1, LRPPRC, LRRC47, LRRC59, LRRFIP1, LYPLA1, MACROH2A1, MAP4, MAPK1, MARCKSL1, MAT2A, MATR3, MDH2, MOGS, MTDH, MTHFD1, MYO6, MYOF, NAGK, NANS, NAP1L4, NAPRT, NASP, NDRG1, NEDD8, NHERF1, NIBAN2, NONO, NOP56, NPEPPS, NPM1, NSF, NSFL1C, NUCB1, NUCLEOLIN, NUDC, NUMA1, P4HB, PA2G4, PABPC1, PAFAH1B3, PAICS, PAK2, PARP1, PCK2, PDAP1, PDCD4, PDIA3, PDIA4, PDIA6, PFKL, PFN1, PGK1, PGLS, PGRMC2, PHB1, PHB2, PKM, PKP3, PML, PMM2, PNN, POSTN, PPA1, PPIA, PPIB, PPP2R1A, PRDX1, PRDX5, PRKCSH, PRKDC, PSMA1, PSMA6, PSMB1, PSMB2, PSMC1, PSMC2, PSMC3, PSMC6, PSMD11, PSMD2, PSME2, PSPC1, PTBP1, PYCARD, RAB10, RAB14, RAB7A, RACK1, RAN, RBM14, RBM39, RBM8A, RBMX, RCC1, RPL13, RPL18, RPL19, RPL22, RPL23A, RPL3, RPL32, RPL36, RPL4, RPL6, RPL7, RPL8, RPL9, RPN1, RPS10, RPS12, RPS13, RPS14, RPS16, RPS17, RPS18, RPS19, RPS2, RPS20, RPS21, RPS28, RPS3A, RPS6, RPS8, RPSA, RRBP1, RTCB, RUVBL1, RUVBL2, S100A11, SAFB, SCAMP3, SDHA, SEC16A, SEC23B, SF1, SF3A3, SF3B1, SF3B2, SF3B3, SFPQ, SND1, SNRNP200, SNRNP70, SORD, SRP14, SRRM2, SRRT, SRSF10, SRSF6, SSB, SSR1, STAT1, STIP1, SUMF2, SUPT16H, SYNCRIP, TAGLN2, TARS1, TBCA, TCP1, THRAP3, TMED10, TMED9, TMEM43, TMPO, TNC, TOR1AIP1, TPD52, TPD52L2, TPI1, TPM3, TPR, TRA2B, TRIM28, TUBA1B, TUBB, TUBB4B, UBA1, UBE2V2, UGGT1, UPF1, UQCRC2, USO1, USP5, VAMP8, VARS1, VASP, VCAN, VDAC1, WDR1, XRN2, YARS1, YBX1, YWHAB, YWHAE, YWHAH, YWHAZ, ZC3HAV1
Column: 13578_2024_1336_MOESM2_ESM.xlsx-Tumor_section-T_Gene_name

Genes (44): ACTN1, ACTN4, ANXA1, API5, ARHGEF2, C1QBP, CALD1, CAT, COL18A1, COL4A2, DDX21, FABP5, FBN1, FGB, FGG, FLNA, FTH1, FTL, FXR1, GMPS, HMGA1, HSPG2, LAMC1, LDHB, LRRC59, MSN, MYH9, NDRG1, NID1, NID2, PGM1, PHGDH, PRDX4, RPS27, RSL1D1, SOD2, STMN1, SUPT16H, TAGLN, TGFBI, TPM1, TPM4, VCL, VIM
Column: 13578_2024_1336_MOESM2_ESM.xlsx-TNBC-Gene_names

Genes (75): AKR1A1, AKR7A2, AP3D1, APRT, ARFGAP2, ARHGAP1, ATIC, BLVRA, BLVRB, CAPN1, CIRBP, CNDP2, DDAH1, DPP3, EFHD1, FAH, FAM120A, FARSA, FBP1, GNAI2, GSS, H1-0, H1-10, HNRNPD, HNRNPUL1, HP1BP3, HSD17B10, HSPB1, KRT18, LAP3, LASP1, LRBA, LRRFIP1, MACROH2A1, MVP, MYO6, MYOF, NAGK, NAP1L4, NHERF1, NIBAN1, NSF, NUMA1, PARK7, PAXX, PDIA3, PEBP1, PGLS, PPP2R1A, PRDX2, PRDX5, PSME1, QDPR, RTCB, SEC16A, SEC23B, SELENBP1, SERPINB6, SH3BGRL, SNRPD3, SNX2, SORD, SRSF3, SRSF6, SRSF9, STARD10, STAT1, TKFC, TPM1, TRIM28, TSTD1, TUBB4B, TYMP, UBA1, WDR1
Column: 13578_2024_1336_MOESM2_ESM.xlsx-Luminal-Gene_names

Genes (2408): AAAS, AACS, AAMP, AAR2, AARS1, AARSD1, AASDHPPT, AATF, ABCC1, ABCD3, ABCE1, ABCF1, ABCF2, ABCF3, ABHD11, ABHD12, ABHD14B, ABHD16A, ABI1, ACAA1, ACAA2, ACACA, ACAD9, ACADM, ACADSB, ACADVL, ACAT1, ACAT2, ACBD3, ACLY, ACO1, ACO2, ACOT7, ACOT9, ACOX1, ACP2, ACSF3, ACSL1, ACSL3, ACSS2, ACTG1, ACTL6A, ACTN1, ACTN4, ACTR10, ACTR1A, ACTR1B, ACTR2, ACTR3, ADAM10, ADAR, ADD1, ADH5, ADI1, ADISSP, ADK, ADNP, ADPGK, ADPRS, ADRM1, ADSL, ADSS2, AFDN, AFG2B, AFG3L2, AGL, AGO2, AHCTF1, AHCY, AHCYL1, AHNAK, AHNAK2, AHSA1, AIFM1, AIMP1, AIMP2, AIP, AK1, AK2, AK3, AK4, AKAP1, AKAP8L, AKR1A1, AKR1C3, AKR7A2, AKT1, AKT2, ALAD, ALCAM, ALDH16A1, ALDH18A1, ALDH1B1, ALDH3A2, ALDH4A1, ALDH6A1, ALDH7A1, ALDH9A1, ALDOA, ALDOC, ALG1, ALG5, ALG6, ALG8, ALYREF, AMPD2, ANAPC4, ANAPC5, ANAPC7, ANKFY1, ANKHD1, ANLN, ANP32A, ANP32B, ANP32E, ANXA11, ANXA3, ANXA4, ANXA5, ANXA6, ANXA7, AP1B1, AP1G1, AP1G2, AP1M1, AP1M2, AP1S1, AP2A1, AP2A2, AP2B1, AP2M1, AP2S1, AP3D1, AP3M1, AP3S1, APEH, APEX1, API5, APMAP, APOO, APPL1, APRT, AQR, ARAF, ARAP1, ARCN1, ARF4, ARF5, ARF6, ARFGAP1, ARFGAP2, ARFGEF2, ARFIP1, ARFIP2, ARHGAP1, ARHGAP17, ARHGAP35, ARHGDIA, ARHGEF1, ARHGEF2, ARIH1, ARL1, ARL2, ARL3, ARL6IP5, ARL8B, ARMC10, ARMC6, ARMCX3, ARPC1A, ARPC1B, ARPC2, ARPC3, ARPC4, ARPC5, ARRDC1, ASAH1, ASCC2, ASCC3, ASF1B, ASNS, ASPH, ATAD1, ATAD2, ATAD3A, ATG3, ATIC, ATL3, ATP13A1, ATP1A1, ATP1B1, ATP1B3, ATP2A2, ATP2B1, ATP2C1, ATP5F1A, ATP5F1B, ATP5F1C, ATP5MF, ATP5MG, ATP5MK, ATP5PB, ATP5PD, ATP5PO, ATP6AP1, ATP6AP2, ATP6V0A1, ATP6V0D1, ATP6V1A, ATP6V1C1, ATP6V1E1, ATP6V1H, ATXN10, ATXN2L, AUP1, AURKA, AURKB, B3GAT3, BABAM1, BAG6, BAIAP2, BANF1, BAX, BAZ1A, BAZ1B, BCAP31, BCAR1, BCAS2, BCAT2, BCCIP, BDH1, BID, BIRC6, BLMH, BLVRA, BMS1, BOP1, BPNT1, BPNT2, BRAT1, BRIX1, BROX, BSG, BTAF1, BTF3, BUB3, BUD31, BYSL, BZW1, BZW2, C11orf68, C1QBP, C8orf82, CAB39, CACYBP, CAD, CALR, CALU, CAMK2D, CAND1, CANX, CAP1, CAP2, CAPG, CAPN1, CAPN2, CAPN7, CAPNS1, CAPRIN1, CAPZA1, CAPZA2, CAPZB, CARM1, CARS1, CASP6, CAT, CAV1, CAVIN1, CBL, CBR1, CBR3, CBX3, CBX5, CC2D1A, CCAR1, CCAR2, CCDC22, CCDC47, CCDC6, CCNB1, CCT2, CCT3, CCT4, CCT5, CCT6A, CCT7, CCT8, CD2AP, CD44, CD59, CD9, CDC16, CDC23, CDC27, CDC37, CDC42, CDC5L, CDC73, CDCA8, CDIPT, CDK1, CDK2, CDK4, CDK5, CDK5RAP3, CDKN2AIP, CEBPZ, CELF1, CERS2, CERT1, CFAP20, CFDP1, CFL1, CGAS, CHCHD3, CHD4, CHMP4B, CHMP5, CHMP7, CHORDC1, CHP1, CIAO1, CIAPIN1, CIRBP, CISD1, CISD2, CKAP4, CKAP5, CKB, CLASP1, CLIC1, CLIC3, CLIC4, CLINT1, CLIP1, CLNS1A, CLPB, CLPP, CLPTM1, CLPTM1L, CLPX, CLTA, CLTC, CLUH, CMAS, CMBL, CMPK1, CMTR1, CNDP2, CNN2, CNOT1, CNOT12, CNOT3, CNOT9, CNP, CNPY2, COASY, COG2, COG3, COG5, COIL, COLGALT1, COMMD2, COMMD3, COMMD9, COMT, COPA, COPB1, COPB2, COPE, COPG1, COPG2, COPS2, COPS3, COPS4, COPS5, COPS6, COPS7A, COPS7B, COPS8, COPZ1, CORO1B, CORO1C, CORO7, COTL1, COX4I1, COX5A, COX7A2, COXFA4, CPD, CPNE1, CPNE3, CPOX, CPPED1, CPSF1, CPSF2, CPSF3, CPSF6, CPT1A, CPT2, CPTP, CRNKL1, CRTAP, CRYZ, CS, CSDE1, CSE1L, CSK, CSNK1D, CSNK2A2, CSNK2B, CSRP1, CSTF1, CSTF2, CSTF3, CTBP1, CTBP2, CTCF, CTNNA1, CTNNA2, CTNNB1, CTNNBL1, CTNND1, CTPS1, CTPS2, CTSA, CTSB, CTSD, CTTN, CUL1, CUL2, CUL3, CUL4A, CUL4B, CUTA, CYB5B, CYB5R1, CYB5R3, CYC1, CYFIP1, CYP51A1, CYRIB, CZIB, DAGLB, DAP3, DARS1, DARS2, DAZAP1, DBN1, DBNL, DBR1, DCAF13, DCAF7, DCAF8, DCPH1, DCPS, DCTD, DCTN1, DCTN2, DCTN4, DCTPP1, DCUN1D1, DCXR, DDB1, DDI2, DDOST, DDRGK1, DDX1, DDX17, DDX18, DDX20, DDX21, DDX23, DDX24, DDX27, DDX31, DDX39A, DDX39B, DDX41, DDX42, DDX46, DDX47, DDX5, DDX50, DDX54, DDX56, DDX6, DECR1, DEGS1, DEK, DENR, DERA, DERL1, DFFA, DHCR24, DHCR7, DHPS, DHRS7, DHX15, DHX16, DHX29, DHX30, DHX36, DHX38, DHX8, DHX9, DIABLO, DIAPH1, DIDO1, DIMT1, DIS3, DKC1, DLAT, DLD, DLG1, DLGAP5, DLST, DNAAF5, DNAJA1, DNAJA2, DNAJA3, DNAJB1, DNAJB11, DNAJC10, DNAJC11, DNAJC13, DNAJC5, DNAJC7, DNAJC9, DNM1L, DNM2, DNMT1, DNPEP, DNPH1, DNTTIP2, DPH1, DPM1, DPP3, DPP9, DPY30, DPYSL2, DRG1, DRG2, DSG2, DSP, DST, DSTN, DTD1, DUSP23, DUSP3, DUT, DYNC1H1, DYNC1I2, DYNC1LI1, DYNC1LI2, DYNLL1, DYNLT1, ECD, ECE1, ECH1, ECHS1, ECI1, ECI2, ECPAS, EDC3, EDC4, EEA1, EEF1A2, EEF1B2, EEF1D, EEF1E1, EEF1G, EEF2, EFHD2, EFTUD2, EHD1, EHD2, EHD4, EIF2A, EIF2AK2, EIF2B1, EIF2B2, EIF2B3, EIF2B4, EIF2B5, EIF2S1, EIF2S2, EIF3A, EIF3B, EIF3D, EIF3E, EIF3F, EIF3G, EIF3H, EIF3I, EIF3J, EIF3K, EIF3L, EIF3M, EIF4A1, EIF4A2, EIF4A3, EIF4E, EIF4G1, EIF4G2, EIF4G3, EIF4H, EIF5, EIF5B, EIF6, ELAC2, ELAVL1, ELOB, ELOC, ELOVL5, ELP1, ELP3, EMC1, EMC2, EMC3, EMC7, EMD, EMG1, EML2, EML4, ENO1, ENO2, ENOPH1, ENPP1, EP400, EPHA2, EPHX1, EPM2AIP1, EPPK1, EPRS1, EPS15, EPS15L1, EPS8L2, ERAP1, ERCC6L, ERGIC1, ERH, ERI1, ERI3, ERLIN1, ERLIN2, ERO1A, ERP29, ERP44, ESD, ESYT1, ESYT2, ETF1, ETFA, ETFB, ETHE1, EXOC1, EXOC2, EXOC4, EXOC5, EXOC7, EXOSC1, EXOSC10, EXOSC2, EXOSC3, EXOSC5, EXOSC6, EXOSC7, EXOSC9, EZR, FADS2, FAF1, FAF2, FAH, FAHD1, FAM114A1, FAM120A, FAM91A1, FARSA, FARSB, FASN, FASTKD4, FBL, FBP1, FBXO21, FBXO7, FDFT1, FDPS, FECH, FEN1, FERMT2, FH, FIP1L1, FIS1, FKBP3, FKBP4, FKBP5, FKBP8, FLAD1, FLII, FLNA, FLNB, FLNC, FLOT1, FLOT2, FMR1, FOXRED1, FRYL, FSCN1, FTSJ3, FUBP1, FUBP3, FUCA1, FUCA2, FUT8, FXR1, FXR2, G3BP1, G3BP2, G6PD, GALE, GALNT2, GALNT3, GALNT7, GANAB, GAPDH, GAPVD1, GAR1, GART, GATAD2A, GATAD2B, GATD3, GBA1, GBE1, GBF1, GCA, GCDH, GCLC, GCLM, GCN1, GDI1, GDI2, GEMIN4, GEMIN5, GET3, GFM1, GFPT1, GFUS, GGH, GID8, GIPC1, GIT1, GLB1, GLG1, GLO1, GLOD4, GLRX3, GLS, GLUD1, GMFB, GMPPA, GMPPB, GMPR2, GMPS, GNA11, GNA13, GNAI2, GNAI3, GNAS, GNB1, GNB2, GNL1, GNL2, GNL3, GNPDA1, GNPNAT1, GNS, GOLGA2, GOLGB1, GOLPH3, GOLT1B, GORASP2, GOSR1, GOT1, GOT2, GPAA1, GPD1L, GPD2, GPI, GPRC5A, GPS1, GRB2, GRHPR, GRK2, GRSF1, GRWD1, GSK3A, GSKIP, GSN, GSPT1, GSR, GSS, GSTK1, GSTM3, GSTO1, GTF2F2, GTF2I, GTF3C4, GTF3C5, GTPBP4, GUSB, H3-3A, H3C15, H4C1, HACD3, HACL2, HADH, HADHA, HADHB, HAGH, HARS1, HARS2, HAT1, HAX1, HBS1L, HCCS, HCFC1, HDAC1, HDAC2, HDDC2, HDHD2, HDHD5, HDLBP, HEATR1, HEATR6, HEBP2, HECTD1, HELLS, HELZ2, HERC4, HEXA, HEXB, HGH1, HGS, HIBADH, HIBCH, HINT1, HIP1R, HK1, HK2, HLA-A, HM13, HMBS, HMGCL, HMGCS1, HMOX2, HNRNPA0, HNRNPA2B1, HNRNPA3, HNRNPAB, HNRNPC, HNRNPD, HNRNPDL, HNRNPF, HNRNPH1, HNRNPH2, HNRNPH3, HNRNPK, HNRNPL, HNRNPLL, HNRNPM, HNRNPR, HNRNPU, HNRNPUL1, HNRNPUL2, HP1BP3, HPCAL1, HPF1, HPRT1, HS2ST1, HSD17B10, HSD17B12, HSD17B4, HSDL2, HSP90AA1, HSP90AB1, HSP90B1, HSPA14, HSPA4, HSPA4L, HSPA5, HSPA8, HSPA9, HSPB1, HSPBP1, HSPD1, HSPE1, HSPH1, HTATIP2, HTT, HUWE1, HYOU1, IAH1, IARS1, IARS2, IDE, IDH1, IDH2, IDH3A, IDH3B, IDH3G, IDI1, IFI35, IFT25, IGF2R, IK, ILF2, ILF3, ILK, ILKAP, IMMT, IMP4, IMPDH2, INF2, INPP4B, INPPL1, INTS1, INTS3, INTS4, INTS5, IPO11, IPO4, IPO5, IPO7, IPO8, IPO9, IQGAP1, IQGAP3, IRF3, IRGQ, ISG15, ISOC1, ISOC2, ITCH, ITGA2, ITGA3, ITGA6, ITGAV, ITGB1, ITGB4, ITGB5, ITPA, ITPK1, ITPR3, IVD, JMJD6, JUP, KANK2, KARS1, KAT7, KDM1A, KDM3B, KEAP1, KHDRBS1, KHSRP, KIAA2013, KIF11, KIF13B, KIF20A, KIF20B, KIF22, KIF23, KIF2A, KIF2C, KIF4A, KIF5B, KIFBP, KIFC1, KLC1, KPNA1, KPNA2, KPNA3, KPNA4, KPNA6, KPNB1, KRI1, KRR1, KRT18, KTN1, L2HGDH, LACTB, LAMB1, LAMP1, LAMP2, LAMTOR1, LANCL1, LAP3, LARP1, LARP4B, LARP7, LARS1, LAS1L, LBR, LCLAT1, LCMT1, LDHA, LEMD2, LETM1, LGALS1, LGALS3, LGALS3BP, LIG1, LIG3, LIMA1, LMAN1, LMAN2, LMAN2L, LMF2, LMNA, LMNB1, LMNB2, LNPEP, LONP1, LPCAT1, LPGAT1, LRBA, LRPPRC, LRRC40, LRRC47, LRRC59, LRRC8A, LRRC8E, LRRFIP1, LRSAM1, LRWD1, LSG1, LSM2, LSM3, LSS, LTA4H, LTN1, LUC7L, LUC7L2, LUC7L3, LYAR, LYPLA1, LYPLA2, LZIC, M6PR, MACF1, MACROH2A1, MAD2L1, MAGED2, MAGOH, MAN1B1, MAN2A1, MAN2B1, MAOA, MAP1S, MAP2K1, MAP2K2, MAP2K3, MAP4, MAPK1, MAPK13, MAPK14, MAPRE1, MARK2, MAT2A, MAT2B, MATR3, MAVS, MBD3, MBOAT7, MCAT, MCCC1, MCCC2, MCM2, MCM3, MCM4, MCM5, MCM6, MCM7, MCMBP, MCTS1, MCU, MDC1, MDH1, MDH2, ME1, ME2, MEAK7, MED12, MED20, MED27, MEMO1, MEPCE, METAP1, METAP2, METTL1, METTL13, METTL3, MGAT1, MGAT2, MGST1, MIEN1, MIF, MKI67, MLEC, MLH1, MMGT1, MMS19, MMUT, MOCS3, MOGS, MON2, MORF4L1, MORF4L2, MOV10, MPC2, MPDU1, MPG, MPHOSPH10, MPI, MPRIP, MPST, MRE11, MRI1, MRPL1, MRPL11, MRPL12, MRPL13, MRPL15, MRPL16, MRPL17, MRPL19, MRPL23, MRPL28, MRPL3, MRPL37, MRPL38, MRPL4, MRPL44, MRPL45, MRPL46, MRPL48, MRPL9, MRPS11, MRPS17, MRPS2, MRPS22, MRPS23, MRPS25, MRPS27, MRPS31, MRPS34, MRPS35, MRPS7, MRPS9, MRTO4, MSH2, MSH6, MSMO1, MSN, MT-CO2, MT-ND1, MTA1, MTA2, MTA3, MTARC2, MTCH1, MTCH2, MTDH, MTHFD1, MTHFD1L, MTOR, MTPAP, MTPN, MTREX, MTX2, MVD, MVK, MVP, MYADM, MYBBP1A, MYG1, MYH10, MYH14, MYH9, MYL6, MYO18A, MYO1B, MYO1C, MYO6, MYOF, NAA10, NAA15, NAA25, NAA30, NAA35, NAA50, NACA, NADK2, NAE1, NAGA, NAGK, NAMPT, NANS, NAP1L1, NAP1L4, NAPA, NAPG, NARS1, NASP, NAT10, NAXE, NBN, NCAPD2, NCAPG, NCAPG2, NCAPH, NCBP1, NCDN, NCEH1, NCKAP1, NCKIPSD, NCLN, NCSTN, NDC80, NDRG1, NDRG3, NDUFA10, NDUFA12, NDUFA6, NDUFA9, NDUFB1, NDUFB4, NDUFB5, NDUFB8, NDUFB9, NDUFS1, NDUFS2, NDUFS3, NDUFS8, NDUFV1, NECAP2, NECTIN2, NEDD4L, NEK7, NELFA, NELFB, NELFCD, NEMF, NFIC, NFKB1, NFKB2, NFS1, NFU1, NHERF1, NHLRC2, NIBAN2, NIF3L1, NIFK, NIP7, NIPSNAP1, NIPSNAP2, NIPSNAP3A, NIT2, NKRF, NLN, NMD3, NMRAL1, NMT1, NNT, NOC2L, NOC3L, NOL10, NOL3, NOL6, NOL9, NONO, NOP14, NOP2, NOP56, NOP58, NOP9, NOSIP, NPEPPS, NPLOC4, NPM1, NPM3, NPTN, NQO1, NRAS, NRBP1, NRDC, NRM, NRP1, NSA2, NSDHL, NSF, NSFL1C, NSUN2, NSUN5, NT5C2, NT5C3A, NT5DC1, NTMT1, NTPCR, NUBP2, NUCB2, NUCLEOLIN, NUDC, NUDCD1, NUDT16L1, NUDT2, NUDT21, NUDT5, NUMA1, NUP107, NUP133, NUP153, NUP155, NUP160, NUP188, NUP205, NUP214, NUP35, NUP43, NUP54, NUP58, NUP62, NUP85, NUP88, NUP93, NUP98, NUTF2, NXF1, OARD1, OAS3, OAT, OCIAD1, OCIAD2, OCRL, OGA, OGDH, OGFR, OGT, OLA1, OPA1, ORC5, OSBP, OSBPL8, OSBPL9, OSGEP, OSTF1, OTUB1, OVCA2, OXCT1, OXSR1, P4HA1, P4HA2, P4HB, PA2G4, PABPC1, PABPC4, PABPN1, PACS1, PACSIN2, PACSIN3, PAFAH1B1, PAFAH1B2, PAFAH1B3, PAICS, PAIP1, PAK2, PAK4, PALLD, PANK4, PAPOLA, PAPSS1, PAPSS2, PARK7, PARP1, PARVA, PAXX, PBDC1, PC, PCBP1, PCID2, PCK2, PCMT1, PCNA, PCYOX1, PCYT1A, PCYT2, PDCD10, PDCD11, PDCD2L, PDCD4, PDCD6, PDCD6IP, PDCL3, PDE12, PDHA1, PDHB, PDIA3, PDIA4, PDIA5, PDIA6, PDLIM1, PDLIM5, PDLIM7, PDPR, PDS5A, PDS5B, PDXDC1, PDXK, PEA15, PEBP1, PEF1, PELP1, PEPD, PES1, PFAS, PFDN2, PFDN4, PFDN5, PFKL, PFKM, PFKP, PFN1, PGAM1, PGAM5, PGD, PGK1, PGLS, PGM1, PGM2, PGM3, PGP, PGRMC1, PGRMC2, PHB1, PHB2, PHC2, PHF6, PHGDH, PHIP, PI4K2A, PICALM, PIGS, PIGT, PIP4K2A, PITHD1, PITPNB, PITRM1, PKM, PKN1, PKP2, PLAA, PLCB3, PLCG1, PLEC, PLEKHF2, PLIN3, PLOD1, PLOD2, PLOD3, PLRG1, PLS1, PLS3, PLSCR1, PLXNB2, PML, PMM2, PMPCA, PMPCB, PMVK, PNKP, PNP, PNPLA6, PNPO, PNPT1, PODXL, POGLUT3, POGZ, POLA1, POLD1, POLD2, POLD3, POLDIP2, POLDIP3, POLR1A, POLR1C, POLR2A, POLR2B, POLR2E, PON2, POP1, POP4, POR, PPA1, PPA2, PPAN, PPAT, PPCS, PPFIA1, PPFIBP1, PPIA, PPIB, PPID, PPIL1, PPL, PPM1A, PPM1F, PPM1G, PPME1, PPP1CA, PPP1CB, PPP1R10, PPP1R12A, PPP1R13L, PPP1R7, PPP1R8, PPP2CA, PPP2R1A, PPP2R2A, PPP2R5C, PPP2R5D, PPP2R5E, PPP3CA, PPP3R1, PPP4C, PPP4R1, PPP4R2, PPP4R3A, PPP5C, PPP6C, PPP6R1, PPP6R3, PPT1, PPWD1, PRC1, PRCP, PRDX1, PRDX2, PRDX3, PRDX4, PRDX5, PRDX6, PREB, PREP, PRIM2, PRKAA1, PRKAB1, PRKAG1, PRKAR1A, PRKAR2A, PRKCA, PRKCD, PRKCI, PRKCSH, PRKDC, PRKRA, PRMT1, PRMT5, PRNP, PRORP, PRPF19, PRPF3, PRPF31, PRPF38B, PRPF4, PRPF40A, PRPF6, PRPF8, PRPS1, PRPS2, PRPSAP1, PRPSAP2, PRRC1, PRXL2A, PSAT1, PSIP1, PSMA1, PSMA2, PSMA3, PSMA4, PSMA5, PSMA6, PSMA7, PSMB1, PSMB2, PSMB3, PSMB4, PSMB5, PSMB7, PSMC1, PSMC2, PSMC3, PSMC4, PSMC5, PSMC6, PSMD1, PSMD10, PSMD11, PSMD12, PSMD13, PSMD14, PSMD2, PSMD3, PSMD4, PSMD5, PSMD6, PSMD7, PSMD8, PSME1, PSME2, PSME3, PSME4, PSMG1, PSMG2, PSMG4, PSPC1, PSPH, PTBP1, PTBP3, PTCD3, PTDSS1, PTGES2, PTGES3, PTGR1, PTGR2, PTK2, PTPA, PTPN1, PTPN11, PTPN12, PTPN2, PTPN23, PTPRF, PTRH2, PUF60, PUM1, PUM3, PURA, PUS1, PUS7, PWP1, PWP2, PXMP4, PXN, PYCR1, PYCR2, PYCR3, PYGB, PYGL, QDPR, QNG1, QPCTL, QRICH1, QSOX2, RAB10, RAB13, RAB14, RAB18, RAB1A, RAB21, RAB22A, RAB27B, RAB35, RAB3GAP1, RAB3GAP2, RAB4A, RAB5A, RAB5B, RAB5C, RAB7A, RAB8A, RAB9A, RABGAP1, RABGGTA, RABL6, RAC1, RACGAP1, RACK1, RAD21, RAD23A, RAD23B, RAD50, RAE1, RALA, RALGAPB, RALY, RAN, RANBP1, RANBP2, RANBP3, RANBP9, RANGAP1, RAP1B, RAP1GDS1, RAP2B, RAPH1, RARS1, RASA1, RAVER1, RBBP4, RBBP5, RBBP7, RBM10, RBM12, RBM12B, RBM14, RBM15, RBM17, RBM19, RBM22, RBM25, RBM26, RBM28, RBM3, RBM34, RBM39, RBM42, RBM8A, RBPJ, RCC1, RCC2, RCL1, RCN1, RCN2, RCOR1, RDH11, RDH13, RDH14, RDX, RECQL, REEP5, RELA, RER1, RETREG3, REXO2, RFC1, RFC2, RFC3, RFC4, RFC5, RFTN1, RHEB, RHOA, RHOG, RHOT2, RIC8A, RIF1, RIMOC1, RIOX1, RIPK1, RMDN1, RMDN3, RNASEH2A, RNF213, RNH1, RNPEP, RO60, ROCK2, RPA1, RPA2, RPA3, RPAP3, RPL10, RPL10A, RPL11, RPL12, RPL13, RPL14, RPL15, RPL17, RPL18, RPL18A, RPL21, RPL22, RPL23, RPL23A, RPL27, RPL27A, RPL3, RPL30, RPL32, RPL35A, RPL38, RPL4, RPL5, RPL6, RPL7, RPL7A, RPL7L1, RPL8, RPL9, RPLP1, RPLP2, RPN1, RPN2, RPP30, RPP40, RPRD1A, RPRD1B, RPRD2, RPS10, RPS11, RPS12, RPS13, RPS14, RPS15, RPS15A, RPS16, RPS17, RPS18, RPS19, RPS2, RPS23, RPS24, RPS25, RPS27L, RPS3, RPS3A, RPS4X, RPS5, RPS6, RPS6KA1, RPS7, RPS8, RPS9, RPSA, RRAS, RRBP1, RRM1, RRM2, RRP1, RRP12, RRP1B, RRP8, RRP9, RRS1, RSL1D1, RSU1, RTCA, RTCB, RTN3, RTN4, RTRAF, RUFY1, RUVBL1, RUVBL2, RXRB, S100A10, S100A11, S100A13, S100A6, SACM1L, SAE1, SAFB, SAMHD1, SAMM50, SAP18, SAR1A, SAR1B, SARS2, SART1, SART3, SBDS, SCAMP1, SCAMP2, SCAMP3, SCARB2, SCCPDH, SCFD1, SCFD2, SCRIB, SCRN1, SCRN3, SCYL1, SCYL2, SDAD1, SDHA, SDHB, SDHC, SEC11A, SEC13, SEC16A, SEC22B, SEC23A, SEC23B, SEC23IP, SEC24A, SEC24B, SEC24C, SEC24D, SEC31A, SEC63, SEH1L, SEL1L, SELENBP1, SENP3, SEPHS1, SEPTIN11, SEPTIN7, SEPTIN8, SEPTIN9, SERPINB1, SERPINB6, SERPINB9, SERPINH1, SET, SETD3, SF3A1, SF3A3, SF3B1, SF3B2, SF3B3, SF3B6, SFN, SFPQ, SFXN1, SFXN3, SGPL1, SGTA, SH3GL1, SH3GLB1, SH3GLB2, SHMT1, SHMT2, SHTN1, SIGMAR1, SIL1, SIN3A, SIRT3, SKIC8, SKP1, SLC12A2, SLC1A5, SLC25A1, SLC25A10, SLC25A11, SLC25A13, SLC25A24, SLC25A3, SLC25A4, SLC25A40, SLC25A5, SLC25A6, SLC27A4, SLC29A1, SLC2A1, SLC35A4, SLC35B2, SLC3A2, SLC44A1, SLC44A2, SLC4A1AP, SLC6A5, SLC7A1, SLC7A5, SLK, SLTM, SMAP1, SMARCA4, SMARCA5, SMARCC1, SMARCC2, SMARCD2, SMARCE1, SMC1A, SMC2, SMC3, SMC4, SMCHD1, SMG8, SMPD4, SMS, SMU1, SND1, SNRNP200, SNRNP40, SNRNP70, SNRPA, SNRPA1, SNRPB2, SNRPD1, SNRPD2, SNRPD3, SNRPE, SNRPF, SNTB2, SNU13, SNX1, SNX2, SNX27, SNX5, SNX6, SNX9, SOAT1, SOD1, SOD2, SORD, SORT1, SP100, SPAG9, SPATS2L, SPC24, SPCS2, SPINT2, SPOUT1, SPR, SPTAN1, SPTBN1, SPTLC1, SQOR, SQSTM1, SRBD1, SRI, SRM, SRP54, SRP68, SRP72, SRPK1, SRPRA, SRPRB, SRRT, SRSF1, SRSF11, SRSF9, SSB, SSBP1, SSR1, SSR4, SSRP1, STAG1, STAG2, STAM, STAM2, STAMBP, STAT1, STAT3, STAU1, STIM1, STIP1, STK24, STK26, STK38, STK39, STK4, STOML2, STRAP, STRN, STT3A, STT3B, STUB1, STX12, STX18, STX7, STXBP1, STXBP2, STXBP3, SUB1, SUCLA2, SUCLG1, SUCLG2, SUGT1, SULT2B1, SUMF2, SUN1, SUPT16H, SUPT5H, SUPT6H, SURF4, SVIL, SWAP70, SYAP1, SYMPK, SYNCRIP, SYNE2, SYNGR2, SYPL1, TACC3, TACO1, TAGLN2, TALDO1, TAMM41, TAOK3, TAPBP, TARBP2, TARDBP, TARS1, TATDN1, TBC1D15, TBC1D23, TBC1D9B, TBCA, TBCB, TBCC, TBCD, TBCE, TBL1XR1, TBL2, TBL3, TCAF1, TCEA1, TCERG1, TCF25, TCP1, TECR, TELO2, TES, TEX10, TEX264, TFG, TFRC, THADA, THEM6, THNSL1, THOC1, THOC2, THOP1, THUMPD3, TIAL1, TIGAR, TIMM44, TIMM50, TIPRL, TJP1, TJP2, TK1, TKT, TLN1, TM9SF1, TM9SF2, TM9SF3, TM9SF4, TMCO1, TMED1, TMED10, TMED2, TMED4, TMED7, TMED9, TMEM165, TMEM205, TMEM214, TMEM33, TMEM43, TMEM87A, TMEM97, TMOD3, TMPO, TMTC3, TMX1, TNPO1, TNPO2, TNPO3, TOE1, TOMM22, TOMM34, TOMM40, TOMM5, TOMM70, TOP1, TOP2A, TOP2B, TOR1A, TOR1AIP1, TOR1AIP2, TP53BP1, TPBG, TPD52, TPD52L2, TPI1, TPM1, TPM3, TPM4, TPP2, TPR, TPT1, TRAP1, TRAPPC4, TRAPPC6B, TRIM25, TRIM26, TRIM28, TRIM33, TRIM47, TRIP10, TRIP11, TRIP12, TRIP13, TRIP4, TRIP6, TRMT10C, TRMT112, TRMT1L, TRMT2A, TRMT5, TRMT6, TRMT61A, TRNT1, TRRAP, TSEN15, TSEN34, TSG101, TSLIG3A, TSLIG3B, TSN, TSPAN4, TSR1, TST, TTC4, TTLL12, TUBA1B, TUBA1C, TUBA4A, TUBB, TUBB2B, TUBB3, TUBB4B, TUBB6, TUBB8, TUBGCP2, TUBGCP3, TUFM, TWF1, TWF2, TXLNA, TXN, TXNDC17, TXNDC5, TXNDC9, TXNIP, TXNL1, TXNRD1, TYMS, U2AF2, U2SURP, UAP1, UAP1L1, UBA1, UBA2, UBA5, UBA6, UBAP2L, UBE2C, UBE2I, UBE2K, UBE2M, UBE2N, UBE2O, UBE2Q1, UBE2R2, UBE2V1, UBE2Z, UBE3A, UBE3C, UBE4A, UBE4B, UBLCP1, UBQLN1, UBQLN2, UBQLN4, UBR4, UBR7, UBXN4, UBXN7, UCHL3, UCHL5, UCK2, UFC1, UFD1, UFL1, UGDH, UGGT1, UGP2, UHRF1, UMPS, UNC13D, UNC45A, UPF1, UPF2, UQCRB, UQCRC1, UQCRC2, UQCRQ, URM1, UROD, USO1, USP10, USP11, USP14, USP15, USP39, USP47, USP5, USP7, USP8, USP9X, UTP15, UTP18, UTP20, UTP4, UTP6, VAC14, VAPA, VAPB, VARS1, VASP, VAT1, VAV2, VBP1, VCL, VCP, VDAC1, VDAC2, VDAC3, VKORC1L1, VPS16, VPS25, VPS26A, VPS28, VPS29, VPS33A, VPS33B, VPS35, VPS45, VPS4A, VPS4B, VPS50, VPS53, VRK1, VTA1, WAPL, WARS1, WASHC4, WASHC5, WASL, WDHD1, WDR1, WDR12, WDR26, WDR3, WDR36, WDR43, WDR46, WDR5, WDR6, WDR75, WDR77, WDR82, WFS1, WRNIP1, XAB2, XPNPEP1, XPO1, XPO5, XPO7, XPOT, XRCC4, XRCC5, XRCC6, XRN2, YARS1, YARS2, YBX1, YKT6, YME1L1, YTHDF3, YWHAB, YWHAE, YWHAG, YWHAH, YWHAQ, YWHAZ, ZC3H14, ZC3H15, ZC3HAV1, ZC3HC1, ZFPL1, ZFR, ZGPAT, ZMPSTE24, ZMYND8, ZNF185, ZNF326, ZNF622, ZNF638, ZNRD2, ZPR1, ZW10, ZWILCH, ZYX
Column: 13578_2024_1336_MOESM3_ESM.xlsx-Volcano_plot_MCF7vsMDA-MB-231-Gene_name

Genes (870): AACS, AAMP, AARS1, ABHD11, ABHD12, ACAA2, ACACA, ACAD9, ACLY, ACO2, ACOX1, ACSF3, ADAM10, ADI1, ADK, ADNP, AHSA1, AIFM1, AIMP2, AIP, AK2, AK3, AKAP1, AKR1A1, AKR1C3, AKT1, ALAD, ALCAM, ALDH16A1, ALDH1B1, ALDH3A2, ALDH4A1, ALDH6A1, ALDOA, ALYREF, ANAPC5, ANXA11, ANXA4, ANXA7, AP1B1, AP1G1, AP1G2, AP1S1, APRT, AQR, ARF5, ARFGAP2, ARHGAP1, ARHGAP35, ARIH1, ARL1, ARL8B, ARMC10, ASAH1, ATAD2, ATIC, ATP13A1, ATP5F1A, ATP5F1B, ATP5F1C, ATP5MF, ATP5MK, ATP5PB, ATP5PD, ATP5PO, ATP6V0D1, ATP6V1A, AUP1, BAG6, BANF1, BAZ1A, BCAS2, BCAT2, BDH1, BID, BIRC6, BMS1, BOP1, BPNT2, BRAT1, BUD31, BZW2, C8orf82, CAD, CAND1, CAPN1, CAPN7, CBX3, CBX5, CC2D1A, CCAR2, CCDC22, CCDC47, CCT2, CD9, CDC42, CDC73, CDIPT, CDK2, CDK4, CEBPZ, CELF1, CERT1, CFL1, CHD4, CIRBP, CLIC3, CLPB, CLPX, CLTC, CLUH, CMAS, CMBL, CNPY2, COG2, COG5, COIL, COMMD2, COMMD3, COMT, COPG1, COPZ1, CORO1B, COX4I1, COX5A, CPNE3, CPSF1, CPT1A, CPT2, CRNKL1, CRYZ, CS, CSDE1, CSK, CTBP2, CTCF, CTNNA1, CTNNB1, CTPS2, CTSD, CTTN, CUL3, CUL4A, CYB5B, CYC1, CYFIP1, DAP3, DARS2, DBN1, DBR1, DCAF7, DCPH1, DCTPP1, DCXR, DDI2, DDRGK1, DDX18, DDX20, DDX21, DDX23, DDX27, DDX39A, DDX42, DDX5, DDX50, DDX54, DDX56, DDX6, DERL1, DHCR7, DHPS, DHRS7, DHX15, DHX36, DHX38, DHX9, DIDO1, DLD, DLST, DNAAF5, DNAJA3, DNAJB11, DNAJC10, DNAJC11, DNAJC13, DNPEP, DNPH1, DPM1, DPP3, DRG1, DSG2, DSP, DSTN, DUT, DYNLL1, ECH1, ECHS1, ECI1, EDC3, EDC4, EEF1A2, EEF2, EFTUD2, EIF2AK2, EIF3I, EIF3J, EIF4A3, ELOC, EMC1, EMC3, EMC7, EPHX1, EPM2AIP1, EPPK1, EPS15, EPS15L1, ERGIC1, ERH, ESD, ETFA, ETFB, FADS2, FAF2, FAH, FAHD1, FASN, FBP1, FBXO21, FDFT1, FDPS, FIS1, FKBP4, FLAD1, FTSJ3, FUBP1, FUCA2, G6PD, GALNT3, GATD3, GBA1, GCA, GCN1, GDI2, GEMIN5, GET3, GFM1, GFPT1, GFUS, GGH, GLB1, GLG1, GLRX3, GMPS, GNA13, GNAI3, GNAS, GNB2, GNL2, GNPNAT1, GOLGA2, GOLGB1, GOLPH3, GORASP2, GOT2, GPD1L, GPD2, GPI, GPRC5A, GRB2, GRK2, GSKIP, GSPT1, GSR, GSTK1, GSTM3, GTF2I, GTF3C5, GTPBP4, GUSB, H3-3A, H3C15, H4C1, HACD3, HACL2, HADH, HADHA, HADHB, HARS2, HAT1, HAX1, HDAC2, HDDC2, HDHD2, HDHD5, HEATR1, HEATR6, HELLS, HELZ2, HEXA, HEXB, HIBCH, HIP1R, HK1, HMBS, HMGCS1, HMOX2, HNRNPA2B1, HNRNPA3, HNRNPAB, HNRNPC, HNRNPF, HNRNPH2, HNRNPK, HNRNPL, HNRNPLL, HNRNPU, HNRNPUL2, HPRT1, HSD17B10, HSD17B4, HSP90AA1, HSPA14, HSPA9, HSPB1, HSPBP1, HSPD1, HSPE1, HSPH1, HTATIP2, HYOU1, IAH1, IARS2, IDE, IDH1, IDH2, IDH3A, IDH3B, IDH3G, IDI1, ILF2, ILF3, IMMT, IMP4, INF2, INPP4B, INPPL1, INTS3, INTS5, IPO4, ISOC1, ISOC2, ITGAV, ITPK1, IVD, JUP, KARS1, KDM1A, KDM3B, KIF22, KIF23, KPNA1, KPNA2, KPNA4, KRT18, L2HGDH, LACTB, LAMTOR1, LANCL1, LCMT1, LGALS3, LGALS3BP, LIG1, LMAN2, LMNB1, LPCAT1, LPGAT1, LRPPRC, LSS, LTN1, LUC7L2, LUC7L3, LYPLA1, LYPLA2, MAN1B1, MAN2B1, MAOA, MARK2, MCCC1, MCCC2, MCM2, MCM3, MCM4, MCM5, MCM6, MCM7, MCU, MDC1, MDH1, MDH2, ME1, MED12, MEMO1, MEPCE, METAP1, METTL1, METTL13, MGST1, MIF, MLEC, MLH1, MOCS3, MOGS, MON2, MORF4L1, MOV10, MPG, MPHOSPH10, MRI1, MRPL12, MRPL15, MRPL19, MRPL28, MRPL37, MRPL38, MRPL45, MRPL46, MRPS2, MRPS22, MRPS23, MRPS25, MRPS27, MRPS34, MRPS35, MRPS9, MSMO1, MT-CO2, MTA1, MTARC2, MTCH2, MTHFD1, MTPAP, MTPN, MTREX, MTX2, MVD, MVK, MYG1, MYH14, MYO1B, NAGK, NANS, NAPA, NAT10, NAXE, NCKAP1, NDUFA10, NDUFA9, NDUFB4, NDUFB8, NDUFB9, NDUFS1, NDUFS3, NDUFS8, NDUFV1, NELFA, NELFCD, NFKB2, NHERF1, NIFK, NIP7, NIPSNAP1, NIPSNAP2, NIT2, NLN, NMD3, NMRAL1, NOL10, NOL3, NOL6, NOL9, NOP14, NOP2, NOP56, NOP9, NPM1, NQO1, NRAS, NRBP1, NSDHL, NSF, NSUN2, NSUN5, NT5C2, NT5DC1, NTMT1, NTPCR, NUCB2, NUCLEOLIN, NUDT16L1, NUMA1, NUP160, NUTF2, OLA1, OPA1, OTUB1, OVCA2, OXCT1, P4HB, PA2G4, PACS1, PACSIN3, PAIP1, PAK2, PAK4, PAPSS1, PAPSS2, PARP1, PAXX, PCBP1, PCK2, PCNA, PCYOX1, PDCD10, PDCD11, PDCD6, PDCL3, PDIA3, PDIA4, PDIA6, PDS5B, PDXDC1, PDXK, PFDN4, PFKL, PFKM, PGAM5, PGD, PGP, PGRMC1, PHB1, PHB2, PHGDH, PIGT, PITRM1, PLOD3, PMM2, PMPCA, PMPCB, PMVK, PNKP, PNPT1, POLDIP2, POLR1A, PON2, POP4, POR, PPA1, PPA2, PPIA, PPIB, PPL, PPM1G, PPP1R7, PPP2R5E, PPP3CA, PPP3R1, PPP4R3A, PPP6R3, PPT1, PRC1, PRCP, PRDX1, PRDX2, PRDX5, PRDX6, PREB, PRKCD, PRKCI, PRKCSH, PRKRA, PRMT1, PRORP, PRPF19, PRPF3, PRPF31, PRPF40A, PRPF6, PRPF8, PRPSAP2, PRRC1, PRXL2A, PSMB2, PSMB5, PSMB7, PSMD6, PSMD7, PSPC1, PTBP3, PTCD3, PTGES2, PTGES3, PTGR2, PTPA, PTPN2, PTPRF, PTRH2, PUF60, PUM3, PUS1, PUS7, PWP1, PWP2, PYCR1, PYCR3, RAB1A, RAB21, RAB27B, RAB4A, RAB5A, RAB7A, RABL6, RACGAP1, RAD23B, RAE1, RALA, RAN, RAP1B, RBBP4, RBM10, RBM12B, RBM17, RBM28, RBM8A, RCC1, RCC2, RCL1, RCN2, RCOR1, RDH13, RDX, REEP5, RHOT2, RIF1, RNPEP, RPAP3, RPL11, RPLP1, RPN1, RPP30, RPRD2, RPS15, RPS2, RPS23, RPS27L, RPS4X, RRM2, RRP1, RRP12, RRS1, RSL1D1, RTN3, RTRAF, RUVBL1, RUVBL2, S100A11, S100A13, SAE1, SAMM50, SAP18, SAR1A, SAR1B, SARS2, SART1, SART3, SCAMP2, SCARB2, SCRIB, SCRN3, SCYL1, SEC11A, SEC16A, SEC22B, SEC24C, SEL1L, SELENBP1, SEPHS1, SEPTIN8, SERPINH1, SET, SETD3, SF3A3, SF3B1, SF3B2, SF3B3, SFN, SFPQ, SFXN1, SGPL1, SHMT1, SHMT2, SHTN1, SIL1, SIN3A, SKIC8, SKP1, SLC12A2, SLC1A5, SLC25A1, SLC25A10, SLC25A13, SLC25A24, SLC25A5, SLC27A4, SLC3A2, SLC44A2, SMARCA4, SMARCA5, SMARCD2, SMARCE1, SMG8, SMU1, SNRNP200, SNRPA1, SNRPD3, SNRPE, SNTB2, SNX1, SNX2, SNX27, SNX5, SNX6, SOD1, SORD, SORT1, SPCS2, SPOUT1, SPR, SQOR, SRBD1, SRP54, SRPRB, SRSF1, SSB, SSBP1, STAG1, STAG2, STAMBP, STIP1, STK26, STT3A, STUB1, STX18, STXBP3, SUCLA2, SUCLG1, SUCLG2, SULT2B1, SURF4, SVIL, SYNCRIP, SYNGR2, TAMM41, TAOK3, TARDBP, TATDN1, TBCB, TCAF1, TCEA1, TCERG1, TCF25, TELO2, TEX10, TFRC, THADA, THEM6, THNSL1, THOC1, THOC2, THUMPD3, TIGAR, TIMM50, TJP1, TK1, TKT, TM9SF1, TM9SF2, TMED10, TMED4, TMED9, TMEM205, TMEM97, TMTC3, TMX1, TNPO2, TOMM40, TOP2B, TOR1A, TPD52, TPM4, TPT1, TRAP1, TRIM28, TRIM33, TRIM47, TRIP11, TRIP6, TRMT10C, TRMT112, TRMT1L, TRNT1, TRRAP, TSEN34, TSLIG3A, TSN, TUBB3, TUFM, U2AF2, U2SURP, UAP1L1, UBA2, UBA5, UBE2I, UBE2Q1, UBE2V1, UBE2Z, UBE3A, UBE4A, UBR7, UBXN4, UBXN7, UCHL5, UFL1, UGDH, UGGT1, UMPS, UNC45A, UQCRB, UQCRC1, UQCRC2, UQCRQ, URM1, USP10, USP15, USP5, USP7, USP8, UTP4, VAPB, VAV2, VDAC2, VKORC1L1, VPS16, VPS25, VPS33A, VPS33B, VPS45, VTA1, WASHC4, WASHC5, WDR12, XPO1, XPOT, YARS2, YWHAB, YWHAG, ZC3H15, ZFPL1, ZMYND8, ZNF638, ZNRD2
Column: 13578_2024_1336_MOESM3_ESM.xlsx-HeatMap_upMCF7-Gene_names

Paper: PMC11686873 (part 1 of 2)
